Paper: PMC9438972 (part 2 of 2)
Gene lists read by software from the paper's tables and supplementary files (Rummagene). Names were converted to human gene symbols, whatever the organism studied; row order is not kept.

Column: mmc4.xlsx-Trophoblast_vs_EXM-symbol
Genes (826): AASS, ABCG2, ACTA2, ACTC1, ACTG2, ADAM12, ADAM18, ADAMTS1, ADAMTS12, ADAMTS18, ADAMTS5, ADAMTS9, ADGRA2, ADGRG1, ADGRL3, ADORA2B, ADRA2A, ADRM1, AHNAK, AHNAK2, AHR, AK4, AKAP12, AKAP6, ALCAM, ALDH1A1, ALDH2, ALPK2, AMOT, AMOTL2, ANGPT1, ANKRD1, ANKS1A, ANLN, ANOS1, ANXA1, ANXA2, ANXA3, AOPEP, AP1S1, AP1S2, APCDD1, APOE, AQP1, AQP3, ARHGAP10, ARHGAP28, ARHGAP29, ARHGDIB, ARID5B, ARL4A, ARL4C, ARPC1B, ARRDC4, ASB4, ASPM, ATAD3B, ATP10D, ATP2B1, ATP8B4, AURKB, B2M, BAMBI, BDNF, BGN, BHLHE40, BMP4, BNC1, BNIP3, BRCA1, BRDT, BRWD3, BST2, BTG2, BUB3, C12orf75, C6orf132, CA12, CA2, CACNG8, CADM1, CALD1, CAPG, CAPN2, CAPN6, CAPS, CAST, CAVIN1, CAVIN2, CBFA2T2, CBR1, CCBE1, CCDC167, CCDC184, CCDC3, CCDC68, CCDC80, CCDC85A, CCL2, CCN1, CCN2, CCN4, CCND1, CCND2, CCNE1, CCR7, CD24, CD248, CD44, CD81, CD9, CDA, CDC42EP3, CDH11, CDH13, CDH5, CDH7, CDKN1A, CDKN1C, CDX1, CEMIP2, CENPE, CENPF, CFLAR, CGN, CHAC1, CHCHD2, CHGB, CHI3L1, CHN1, CHST2, CIAO2B, CKAP2L, CKAP4, CKB, CLDN11, CLDN3, CLDN4, CLEC1B, CLEC2B, CLIC3, CLIP4, CLMP, CLN3, CLU, CMKLR1, CNKSR3, CNTNAP2, COBLL1, COL11A1, COL12A1, COL14A1, COL15A1, COL17A1, COL1A1, COL1A2, COL21A1, COL2A1, COL3A1, COL4A1, COL4A2, COL5A1, COL5A2, COL6A1, COL6A2, COL6A3, COL9A3, COLEC10, COLEC11, COLEC12, COX7B, COXFA4L2, CPVL, CRB2, CREB3L1, CRIM1, CRIP1, CSF2RA, CSRP1, CST3, CTHRC1, CTSH, CTSV, CUX1, CXCL14, CYGB, CYTL1, DAB2, DACH1, DCAF4L2, DCN, DDIT3, DDR2, DDX21, DENR, DGKH, DIPK2A, DKK1, DLC1, DLX3, DNAJA2, DNAJC15, DPP4, DSC2, DSC3, DSG3, DSP, DUSP1, DUSP10, DUSP5, ECE1, EDNRA, EDNRB, EFHD1, EFHD2, EFNA1, EFNA5, EFNB2, EGFL6, EGFLAM, EGFR, EGLN3, EHD2, EHD3, EIF6, ELF3, ELOVL2, EMILIN1, EMILIN2, EMP1, EMP3, ENPEP, ENPP1, ENPP2, EPAS1, ERP27, ERRFI1, ERVH48-1, ERVW-1, ESYT2, EXPH5, EXT1, EYA1, EZR, F2RL1, FABP5, FABP7, FAM114A1, FAM89A, FAM9C, FAP, FAT4, FBLN1, FBLN5, FBN1, FBN2, FEN1, FES, FEZ1, FGF7, FGFR1, FILIP1L, FLNB, FLRT2, FLT1, FMOD, FN1, FNDC3B, FOLR1, FOS, FOXF1, FOXO4, FOXP2, FRZB, FST, FSTL1, FTH1, FYB1, FZD5, FZD7, GABRP, GALNT3, GALNT6, GAS2L3, GAS7, GATA2, GATA3, GATA4, GATA6, GBP4, GDF15, GDF7, GFPT2, GFRA1, GJA5, GLDC, GLI3, GNG11, GNG2, GOLM1, GPC3, GPC6, GPCPD1, GPER1, GPR183, GPSM2, GREB1L, GRHL1, GRK5, GTSF1, GUCY1A1, H3C2, H3C8, H4C3, HAND1, HAND2, HAPLN1, HES1, HES2, HES4, HEY1, HGD, HGF, HHIP, HIC2, HIVEP3, HMGB3, HOPX, HOXA10, HOXA11, HOXA13, HOXA9, HPDL, HPGD, HPSE2, HSD3B1, HSP90AA1, HSPA2, HSPH1, HYOU1, ICA1L, ID1, ID3, IDS, IER3, IFI16, IFI6, IFITM2, IGDCC3, IGF2, IGFBP3, IGFBP5, IGFBP7, IGSF10, IKBIP, IL32, IL6R, IL6ST, IL7R, INA, INHBA, IRX2, ISG15, ISL1, ITGA1, ITGA11, ITGA2, ITGA3, ITGA6, ITGB4, ITPR1, ITPRID2, JADE2, JAZF1, JCAD, JMJD1C, JPT1, JUNB, KANK4, KCNK12, KCTD12, KDM6A, KDM6B, KDR, KIAA1217, KIF18A, KIF20A, KIF26B, KIFAP3, KLF10, KLF4, KLF5, KLF6, KMT2C, KPNA2, KREMEN2, KRT17, KRT18, KRT19, KRT7, KRT8, L1TD1, LAMA2, LAMA4, LAMB1, LAMB3, LAMC2, LARP1B, LAYN, LBH, LCP1, LGALS1, LGALS3BP, LIFR, LIMCH1, LIN28A, LIX1L, LMCD1, LMNA, LMO7, LOX, LOXL2, LPIN1, LRATD2, LRP2, LRPAP1, LRRC17, LRRN1, LRRN3, LRRN4, LUM, LXN, LY6E, LY6K, LYPD3, LYPD6B, MAF, MAP1A, MAP7, MASP1, MBNL1, MCM10, MDFI, MDM2, MEIS1, MEST, MFAP4, MFAP5, MFGE8, MGLL, MICU3, MID1, MIMS2, MKI67, MME, MMP1, MMP16, MMP2, MMP28, MRC2, MRPL20, MRPS12, MSRB3, MSX1, MSX2, MT-CYB, MT-ND2, MT-ND4, MT1E, MTSS1, MTUS1, MXRA5, MYBL2, MYH9, MYL7, MYO7A, MYOF, MYRF, MYSM1, NAALAD2, NABP1, NCALD, NCAM2, NCOA3, NDRG1, NEDD9, NET1, NFE2L3, NFIA, NID1, NID2, NIPAL1, NIT2, NKAIN4, NLGN4X, NLRP2, NLRP7, NNAT, NNMT, NOP56, NPPB, NPR3, NQO1, NR1H4, NR2F1, NR5A2, NRG1, NRIP1, NRP1, NRP2, NTS, NUAK2, NUCB1, NUCB2, NUCLEOLIN, NUDT4, NUPR1, NUSAP1, OCIAD2, ODC1, OGFRL1, OLFM3, OLFML3, OLR1, OPTN, OSMR, P2RY1, P2RY6, P4HA1, P4HA2, PABPC4L, PALLD, PALM3, PAMR1, PAPPA, PAPPA2, PAPSS2, PARD3B, PARM1, PARVA, PAWR, PCDH10, PCDH18, PCDH7, PCOLCE, PCP4, PCSK6, PDE1A, PDGFA, PDGFRA, PDHA1, PDPN, PDZRN3, PEG10, PEG3, PERP, PFKFB3, PFKL, PGF, PHLDA2, PHLDA3, PIEZO2, PIK3C2G, PIK3R1, PITX1, PITX2, PKDCC, PKP2, PKP3, PLAAT3, PLAC8, PLAGL1, PLCB1, PLCXD3, PLD5, PLEC, PLEKHH3, PLK2, PLOD2, PLPP1, PLPP3, PLXNA2, PMAIP1, PMEL, PMP22, PNRC1, POLR1G, PON2, PON3, POSTN, POU5F1, PPARG, PPL, PPP1R14A, PPP1R3C, PRDX1, PRKAR2A, PROK1, PROM1, PRR15, PRRX2, PRSS12, PRSS23, PRTG, PSMD12, PSTPIP2, PTGES, PTGIS, PTMA, PTN, PTX3, RAMP1, RAP2B, RARRES1, RARRES2, RASA1, RASGRF1, RBM3, RBM8A, RBMS3, RBP7, RCN3, REC8, RELN, RESF1, RFK, RFTN1, RGL1, RGS13, RGS16, RGS2, RHOBTB3, RHOU, RP2, S100A10, S100A11, S100A14, S100A16, S100A3, S100A4, S100A6, S100P, S1PR3, SAMD5, SAT1, SBSPON, SCARA5, SDF2L1, SEMA3C, SEMA5A, SEMA6A, SEMA6D, SERPINB6, SERPINB9, SERPINE2, SESN3, SFN, SFRP1, SH2D4A, SH3KBP1, SHISA5, SHTN1, SIGLEC5, SIGLEC6, SIPA1L2, SKIL, SLC10A4, SLC1A6, SLC25A5, SLC2A1, SLC2A3, SLC35F6, SLC38A11, SLC40A1, SLC43A2, SLC6A8, SLC7A14, SLC7A7, SLC7A8, SLC9A7, SLF2, SLIRP, SLIT2, SLIT3, SLITRK6, SMARCA2, SMIM3, SMYD3, SNAI2, SOX15, SOX17, SOX2, SOX4, SOX5, SOX6, SOX7, SOX9, SP6, SPARC, SPON2, SPP1, SPTLC2, SPTSSA, SRM, SRPX2, SRSF2, SSU72, SSX2IP, ST8SIA4, STAR, STC1, STMN2, STOM, STS, SULF1, SULF2, SVEP1, SVIP, SYK, SYNE1, SYPL2, SYT1, SYT4, TAC3, TACC1, TACC2, TACSTD2, TAGLN, TAGLN2, TANC2, TBC1D23, TBC1D9, TBCD, TBX3, TCF21, TCP1, TEK, TENM2, TENM3, TET1, TET2, TFAP2A, TFAP2C, TFPI, TFPI2, TGFBI, TGFBR2, TGFBR3, TGM2, THBS1, THY1, TIMP1, TIMP3, TINAGL1, TINCR, TJP3, TM4SF1, TMEM154, TMEM40, TMEM88, TMSB4X, TMT1A, TMX4, TNC, TNFRSF11B, TNFRSF12A, TNFRSF21, TNRC18, TOMM40, TOP2A, TP63, TPBG, TPD52, TPM1, TPM2, TRIM24, TRIM55, TRIM71, TRIM8, TRIML2, TSHZ1, TSLP, TSPAN18, TSPO, TTC3, TTN, TUBA1C, TUBB3, TUBB4B, TWIST1, TXNIP, UACA, UBAP2, UBASH3B, UGCG, UNC5C, UPP1, USP28, USP9X, UTP14A, UTRN, VASH2, VCAM1, VCL, VGF, VGLL1, VIM, VIT, VSIR, VTCN1, VWA1, WARS1, WEE1, WFDC2, WNT2, WNT6, XAGE2, ZEB2, ZFP42, ZFPM2, ZMAT3, ZNF208, ZNF503, ZNF641, ZNF804A, ZNRF3

Column: mmc4.xlsx-Trophoblast_vs_Naive-symbol
Genes (988): A4GALT, AARS2, AASS, ABCA1, ABCB8, ABCG2, ABHD12B, ACTC1, ADAM12, ADAM18, ADAM9, ADAMTS1, ADAMTS18, ADAMTSL4, ADGRG1, ADGRG6, ADGRL3, ADM, ADRM1, AFAP1L2, AFG3L2, AGL, AGPAT2, AHNAK, AHNAK2, AIRE, AK4, AKAP1, AKAP12, ALCAM, ALDH2, ALPG, AMOT, AMOTL1, AMOTL2, ANK2, ANKRD1, ANKS1A, ANLN, ANOS1, ANXA1, ANXA2, ANXA3, APELA, APOC1, APOE, ARHGAP10, ARHGAP18, ARHGAP28, ARHGAP29, ARHGDIB, ARID5B, ARL4C, ARL8B, ARPC1B, ASH2L, ASPM, ASRGL1, ATAD3B, ATF5, ATG3, ATG9B, ATP10D, ATP2B1, ATP2B4, ATP7B, ATP8B2, AURKA, B2M, BARD1, BARX1, BCOR, BHLHE40, BICD1, BMI1, BMP2, BMP4, BMP5, BNC1, BNIP3, BOD1L1, BRCA1, BRWD3, BST2, BTG2, BUB1, BUB1B, C10orf95, C12orf75, C19orf85, C6orf132, CA12, CACNA2D2, CADM1, CALD1, CAPG, CAPN2, CAPN6, CAPS, CASP8, CAST, CAV1, CAV2, CAVIN1, CBFA2T2, CBR1, CCBE1, CCDC144A, CCDC80, CCDC92, CCN1, CCN2, CCNA2, CCNB1, CCND1, CCND2, CCNE1, CCNF, CCNQ, CCPG1, CCR7, CD24, CD320, CD44, CD53, CD70, CD81, CD9, CD99, CDA, CDC25A, CDC42EP3, CDCP1, CDH13, CDH2, CDH5, CDHR1, CDK1, CDK12, CDKN1A, CDKN2A, CDKN3, CDX1, CEBPD, CEBPZ, CENPA, CENPF, CEP15, CFAP251, CFAP95, CFLAR, CGN, CGNL1, CHCHD2, CHST2, CIAO2B, CKAP2, CKAP2L, CKAP4, CKB, CKS2, CLDN11, CLDN3, CLDN4, CLIC3, CLIP1, CLMP, CLN3, CLSPN, CLU, CLUH, CNR2, CNTNAP2, COBLL1, COL12A1, COL17A1, COL1A1, COL1A2, COL2A1, COL3A1, COL4A1, COL4A2, COL5A1, COL5A2, COL6A3, COLEC12, COX7B, COXFA4L3, CPE, CPT1A, CPVL, CR1L, CRABP2, CREBL2, CRIM1, CRIP1, CRIPTO, CRISPLD2, CSRP1, CST3, CSTF3, CTHRC1, CTSB, CTSH, CUX1, CXXC5, DACT2, DCAF4, DCN, DCPH1, DCTN5, DDIT4, DDT, DDX21, DDX43, DDX49, DENR, DEPTOR, DLC1, DLG3, DLGAP5, DNAJA2, DNAJC15, DNMT3B, DNMT3L, DPF1, DPP4, DPPA2, DPPA3, DPPA5, DSC2, DSC3, DSG3, DSP, DUSP16, DUSP5, DUSP6, DYNC2I1, ECE1, EDNRB, EEIG2, EFNA1, EFNA5, EFNB2, EFR3B, EGFR, EGLN3, EGR1, EHD2, EIF3K, EIF6, ELAVL3, ELF3, ELOVL2, EMP1, EMP2, EMP3, ENC1, ENDOD1, ENPEP, EPAS1, EPPK1, ERBIN, ERP27, ERRFI1, ESRRA, ESYT2, EXPH5, EXT1, EYA1, EZR, F2RL1, FABP3, FABP5, FABP7, FAM114A1, FAM151A, FAM89A, FAM9C, FBLN1, FBN2, FBP1, FBRS, FBXO36, FCGBP, FEN1, FEZ1, FEZ2, FGF4, FGFR1, FGFR3, FILIP1, FILIP1L, FLNB, FLNC, FLRT3, FN1, FN3K, FNDC10, FNDC3B, FOLR1, FOS, FOXO4, FRAT2, FRMD6, FST, FSTL1, FTH1, FUCA1, FXN, FYB1, FZD5, G2E3, GABRB3, GABRP, GAL, GALNT3, GALNT6, GAS2L1, GAS7, GASK1B, GATA2, GATA3, GCNT1, GDF11, GDF3, GDPD1, GFPT1, GINS3, GJA5, GJC1, GLDC, GLIPR1, GNG11, GOLM1, GPATCH4, GPC3, GPC6, GPER1, GPR176, GPSM2, GPT2, GPX2, GREB1L, GRHL1, GRID2, GRM4, GTF3C4, GTSE1, GUCY1A1, H1-0, H1-1, H1-3, H1-5, H2AC20, H2AC6, H2AX, HAND1, HAPLN1, HAS2, HCCS, HCLS1, HDAC8, HEG1, HES1, HES4, HEY1, HEY2, HIC2, HLA-F, HMGB3, HMGCS1, HMGN5, HMMR, HORMAD1, HPGD, HRK, HS6ST1, HSD17B1, HSD3B1, HSP90AA1, HSPA1A, HSPA2, HSPH1, HUS1, HYOU1, ID1, ID2, ID3, IDS, IER3, IFI6, IFITM2, IGDCC3, IGF2, IGFBP3, IGFBP5, IGFBP7, IKBIP, IL32, IL6R, IL6ST, ILRUN, INA, INCENP, INHBA, INPP5D, INSIG1, IPMK, IRX2, IRX3, ISG15, ISG20L2, ITGA2, ITGA3, ITGA5, ITGA6, ITGB4, ITPRID2, JADE2, JARID2, JCAD, JMJD1C, JPT1, KANK4, KAT6B, KAZN, KCNMA1, KCTD12, KHDC1L, KHDC3L, KIAA1217, KIF11, KIF20A, KIF23, KIF2C, KIF4A, KIF9, KIFAP3, KIFC1, KLF11, KLF17, KLF4, KLF5, KLF6, KLF7, KLHL18, KLRG2, KMT2C, KNL1, KNSTRN, KPNA2, KRT17, KRT18, KRT19, KRT7, KRT8, L1TD1, LAGE3, LAMB1, LAMB3, LAMC1, LAMC2, LARP1B, LARP6, LAYN, LCP1, LDHA, LDLRAP1, LEFTY1, LEFTY2, LGALS1, LGALS3, LIFR, LIM2, LIMCH1, LIPH, LIX1L, LMNA, LOXL2, LPIN1, LRATD2, LRP2, LRRC59, LRRN1, LTBP1, LUM, LY6E, LY6K, LYPD3, LYPD6B, MAEL, MAFA, MAN1A1, MAN1C1, MAP1A, MAP7, MBD3, MBNL2, MBNL3, MCM10, MDM2, MEIS1, MEIS2, MEST, MEX3A, MFAP5, MFGE8, MICU3, MID1, MIMS2, MITF, MKI67, MKRN1, MME, MMP2, MORC4, MPHOSPH8, MRPL12, MRPL18, MRPL20, MRPL21, MRPL48, MRPS12, MRPS23, MRS2, MSMO1, MSTO1, MSX1, MSX2, MT-ATP6, MT-CYB, MT-ND2, MT-ND4, MT1E, MT1F, MT1G, MT1H, MT1M, MT1X, MT2A, MTSS1, MUC4, MX1, MXRA5, MXRA8, MYBL2, MYH9, MYL9, MYO5A, MYO7A, MYOF, MYSM1, NABP1, NANOG, NCAPD2, NCBP2, NCBP2AS2, NCOA1, NDC80, NDRG1, NDUFA12, NDUFAB1, NDUFV1, NEDD9, NEFH, NET1, NETO2, NF2, NFE2L3, NFIA, NFKB2, NHERF2, NID1, NID2, NIT2, NKAIN4, NLRP12, NLRP2, NLRP7, NMRK2, NNAT, NNMT, NNT, NOC2L, NODAL, NOP16, NOP56, NPNT, NPPB, NQO1, NR2F2, NR4A1, NRBF2, NRBP2, NRG1, NRIP1, NRN1, NSMAF, NTS, NUAK2, NUCB1, NUCB2, NUCLEOLIN, NUDT4, NUSAP1, OAT, OCIAD2, ODC1, OGFRL1, OLAH, OLFML1, OLFML3, OLR1, OOEP, OPTN, P2RY6, P4HA1, P4HA2, PAG1, PALLD, PAPPA2, PAPSS2, PARVA, PAWR, PBX4, PCDH18, PCDH7, PCMTD2, PCSK7, PDCL2, PDCL3, PDHA1, PDPN, PEG10, PEG3, PERP, PFKL, PGF, PHKA1, PHLDA1, PHLDA3, PIEZO2, PIF1, PIK3C2G, PIK3R1, PIM2, PINK1, PKP2, PKP3, PLAC8, PLAGL1, PLBD1, PLCG2, PLCXD3, PLD5, PLEKHB2, PLK1, PLK2, PLOD2, PLP2, PLPP1, PLXNA2, PLXND1, PMAIP1, PMEL, PMEPA1, PMP22, PODXL, POLR1G, POMC, PON2, POP1, POU5F1, PPARG, PPARGC1B, PPL, PPP1R14A, PPTC7, PQBP1, PRAP1, PRDM1, PRDM14, PRDX1, PRKAR2A, PROM1, PRR13, PRR15, PRSS12, PRSS23, PRTG, PRUNE2, PSMC4, PSMD12, PSMD9, PSTPIP2, PTAR1, PTGES, PTMA, PTN, PVR, PYGB, RAB15, RAB42, RAD51, RAMP1, RAP2B, RASA1, RASD1, RASGRF1, RASGRP2, RBM3, RBM8A, RBMS3, REC8, REEP1, RESF1, REST, RGCC, RGS16, RHOB, RHOBTB3, RHOU, RIF1, RMND1, RND3, RNF125, RNF187, RNF19B, RP2, RPUSD1, RRAD, RRP12, S100A10, S100A11, S100A14, S100A16, S100A3, S100A4, S100A6, SAMD4A, SAMHD1, SAT1, SBDS, SCGB3A2, SEC61G, SEMA3C, SEMA5A, SEMA6A, SENP2, SEPHS1, SEPHS2, SERPINB6, SERPINB9, SERPINE1, SERPINE2, SESN3, SETD1B, SFN, SFRP1, SGK1, SH3BP5, SH3KBP1, SHPK, SHTN1, SIGLEC5, SIGLEC6, SIPA1L2, SIRT1, SKA3, SKIL, SLC12A2, SLC16A10, SLC16A3, SLC16A9, SLC1A6, SLC23A2, SLC25A16, SLC25A29, SLC25A44, SLC25A5, SLC2A1, SLC2A3, SLC35F6, SLC40A1, SLC43A2, SLC4A8, SLC60A2, SLC66A2, SLC68A1, SLC6A8, SLC7A11, SLC7A8, SLC8B1, SLC9A1, SLC9A7, SLCO4C1, SLF2, SLIRP, SLITRK6, SMARCA2, SNRPC, SOAT1, SOCS4, SORBS2, SOX2, SOX4, SOX7, SOX9, SP6, SP8, SPIC, SPINK5, SPP1, SPTLC2, SPTSSA, SRCAP, SRM, SRSF2, SSU72, ST3GAL1, STC2, STMN2, STOM, STS, SULF2, SUN3, SURF6, SUSD2, SVIP, SYCP3, SYNE1, SYT1, SYT2, TACC1, TACC2, TACC3, TACSTD2, TAF13, TAF4B, TAGLN, TAGLN2, TANC2, TAOK3, TBC1D23, TBCD, TBX3, TCEA1, TCP1, TEAD4, TENM2, TENM3, TENT5A, TENT5B, TERF1, TET1, TET2, TFAP2A, TFCP2L1, TFPI, TGFBI, TGFBR2, TGM2, TGS1, THBS1, THOC5, TIMM10, TIMM8A, TIMP1, TIMP3, TINAGL1, TMEM150C, TMEM154, TMEM160, TMEM37, TMEM40, TMEM41B, TMSB4X, TMT1A, TMX4, TNC, TNFRSF12A, TNFRSF21, TNFRSF8, TNFSF9, TNIK, TNK2, TNRC18, TNRC6C, TNS3, TOMM40, TOMM7, TOP1MT, TP63, TPBG, TPD52L1, TPM1, TPX2, TRIB3, TRIM24, TRIM26, TRIM55, TRIM60, TRIM61, TRIM71, TRIM75, TRIM8, TRIML2, TRPM4, TSPO, TTC3, TTN, TUBA1C, TUBB4A, TXNDC12, TXNIP, UACA, UAP1L1, UBAP2, UBASH3B, UBE2C, UBE2Q2, UBE2S, UBTF, UGCG, UHRF1, UNC5C, UPP1, UQCRH, USP28, UTF1, UTP14A, UTRN, VASH2, VENTX, VGF, VGLL1, VIM, VIT, VSIG10, VSIR, VTCN1, VWA1, WARS1, WASL, WDHD1, WDR5, WEE1, WFDC2, WLS, WNT3, WNT6, XAGE2, YIPF4, YPEL2, ZDHHC23, ZFHX3, ZFP36L2, ZFP42, ZNF208, ZNF257, ZNF335, ZNF428, ZNF432, ZNF486, ZNF492, ZNF534, ZNF552, ZNF577, ZNF578, ZNF598, ZNF600, ZNF649, ZNF675, ZNF676, ZNF684, ZNF695, ZNF696, ZNF701, ZNF727, ZNF728, ZNF729, ZNF808, ZNF844, ZNF875, ZNF878, ZNF99, ZYG11A

Column: mmc3.xlsx-A_All_marker_genes_from_literat-Core
Caption: in vitro, we analyzed the expression of known marker genes for each cell type (**Table S2**)  Table S2. Marker genes for various embryonic cell types, related to Figure 2
Genes (7): CRIPTO, EPCAM, NANOG, NODAL, POU5F1, SALL4, SOX2

Column: mmc3.xlsx-A_All_marker_genes_from_literat-Primed
Caption: in vitro, we analyzed the expression of known marker genes for each cell type (**Table S2**)  Table S2. Marker genes for various embryonic cell types, related to Figure 2
Genes (12): CD24, DNMT3B, DUSP6, OTX2, PHC1, PODXL, TCF4, THY1, USP44, ZIC2, ZIC3, ZIC5

Column: mmc3.xlsx-A_All_marker_genes_from_literat-Naive
Caption: in vitro, we analyzed the expression of known marker genes for each cell type (**Table S2**)  Table S2. Marker genes for various embryonic cell types, related to Figure 2
Genes (17): CBFA2T2, DEPTOR, DNMT3L, DPPA3, DPPA5, ESRRB, GDF3, KLF17, KLF2, KLF4, KLF5, MAEL, SOX15, TBX3, TFCP2L1, UTF1, ZFP57

Column: mmc3.xlsx-A_All_marker_genes_from_literat-Epiblast
Caption: in vitro, we analyzed the expression of known marker genes for each cell type (**Table S2**)  Table S2. Marker genes for various embryonic cell types, related to Figure 2
Genes (32): ARGFX, ATG2A, CRIPTO, CYP26A1, DPPA2, DPPA5, ESRRB, FGF4, GDF3, IFI16, IFITM1, IFITM3, KLF17, KLF4, LEFTY2, MAGEA4, MFN1, NANOG, NANOGNB, NODAL, POU5F1, PRAMEF17, PRAMEF20, PRDM14, SFRP1, SOX11, SOX2, SUSD2, TFCP2L1, USP44, WNT3, ZFP42

Column: mmc3.xlsx-A_All_marker_genes_from_literat-TSC
Caption: in vitro, we analyzed the expression of known marker genes for each cell type (**Table S2**)  Table S2. Marker genes for various embryonic cell types, related to Figure 2
Genes (31): CCR7, CDH1, CDX2, CTNNB1, DAB2, ELF5, FGFR2, FZD5, GATA2, GATA3, GATA6, HAND1, ITGA6, KRT18, KRT19, KRT7, KRT8, LAMA1, LAMA3, LRP5, NR2F2, PLAC8, POSTN, TEAD3, TEAD4, TFAP2C, TP63, TPM1, WLS, WNT3A, WNT7A

Column: mmc3.xlsx-A_All_marker_genes_from_literat-EXMC
Caption: in vitro, we analyzed the expression of known marker genes for each cell type (**Table S2**)  Table S2. Marker genes for various embryonic cell types, related to Figure 2
Genes (17): CDH2, COL1A1, COL1A2, COL3A1, COL6A1, DCN, FOXF1, GATA4, GATA6, HAND1, LUM, NID2, PDGFRA, POSTN, SNAI2, TIMP1, VIM

Column: mmc3.xlsx-A_All_marker_genes_from_literat-PrE
Caption: in vitro, we analyzed the expression of known marker genes for each cell type (**Table S2**)  Table S2. Marker genes for various embryonic cell types, related to Figure 2
Genes (31): APOA1, APOA2, APOC1, APOE, BMP2, BMP6, CER1, COL4A1, DKK1, DUSP1, EOMES, FN1, FOXA1, FOXA2, GATA4, GATA6, HNF1B, HNF4A, IHH, LAMA1, LEFTY2, MARCKS, NID2, NOG, OTX2, PDGFRA, PITX2, PODXL, RSPO3, SFRP1, SOX17

Column: mmc3.xlsx-A_All_marker_genes_from_literat-EVT
Caption: in vitro, we analyzed the expression of known marker genes for each cell type (**Table S2**)  Table S2. Marker genes for various embryonic cell types, related to Figure 2
Genes (6): CD9, FN1, HLA-G, ITGA1, ITGA5, MMP2

Column: mmc3.xlsx-A_All_marker_genes_from_literat-STB
Caption: in vitro, we analyzed the expression of known marker genes for each cell type (**Table S2**)  Table S2. Marker genes for various embryonic cell types, related to Figure 2
Genes (7): CGA, CSH1, CYP19A1, HSD3B1, INHA, PSG1, SDC1

Column: mmc3.xlsx-A_All_marker_genes_from_literat-Amnion
Caption: in vitro, we analyzed the expression of known marker genes for each cell type (**Table S2**)  Table S2. Marker genes for various embryonic cell types, related to Figure 2
Genes (16): BMP4, CDX2, GATA3, HAND1, ISL1, KRT18, KRT19, KRT8, MSX2, PDZRN4, POSTN, TFAP2A, TFAP2C, TPM1, WLS, WNT6

Column: mmc3.xlsx-B_Manually_curated_marker_gene-Gene
Caption: in vitro, we analyzed the expression of known marker genes for each cell type (**Table S2**)  Table S2. Marker genes for various embryonic cell types, related to Figure 2
Genes (57): ANXA1, CD24, CDH10, CDH2, CDX1, CDX2, CDX4, CGA, CGB3, CTSV, DCN, DNMT3L, DPPA5, DUSP6, EOMES, EPHA4, FOXA2, FOXF1, GABRP, GATA2, GATA3, GATA4, GATA6, GSC, HAND1, HEY1, HLA-G, ISL1, ITGA6, KLF17, KLF4, KRT18, KRT7, LUM, MESP1, MIXL1, MMP2, NANOG, NID2, NR2F2, OTX2, PDGFRA, POSTN, POU5F1, SDC1, SOX17, SOX2, SUSD2, TBXT, TCF4, TFCP2L1, TP63, TPM1, VIM, WNT6, ZIC2, ZIC3

Column: mmc3.xlsx-C_Marker_genes_mentioned_in_lit-Gene
Caption: in vitro, we analyzed the expression of known marker genes for each cell type (**Table S2**)  Table S2. Marker genes for various embryonic cell types, related to Figure 2
Genes (155): APOA1, APOA2, APOC1, APOE, ARGFX, ATG2A, BMP2, BMP4, BMP6, BMPER, CBFA2T2, CCR7, CD24, CD9, CDH1, CDH2, CDX1, CDX2, CER1, CGA, COL1A1, COL1A2, COL3A1, COL4A1, COL6A1, CRIPTO, CSH1, CTNNB1, CYP19A1, CYP26A1, DAB2, DCN, DEPTOR, DKK1, DNMT3B, DNMT3L, DPPA2, DPPA3, DPPA5, DUSP1, DUSP6, ELF5, EOMES, EPCAM, ESRRB, FGF4, FGFR2, FN1, FOXA1, FOXA2, FOXF1, FOXH1, FZD5, GATA2, GATA3, GATA4, GATA6, GDF3, HAND1, HLA-G, HNF1B, HNF4A, HSD3B1, IFI16, IFITM1, IFITM3, IHH, INHA, ISL1, ITGA1, ITGA5, ITGA6, KIT, KLF17, KLF2, KLF4, KLF5, KRT18, KRT19, KRT7, KRT8, LAMA1, LAMA3, LEF1, LEFTY2, LEUTX, LRP5, LUM, MAEL, MAGEA4, MARCKS, MESP1, MFN1, MIXL1, MMP2, MSX2, NANOG, NANOGNB, NANOS3, NID2, NODAL, NOG, NR2F2, OTX2, PAX6, PDGFRA, PDZRN4, PHC1, PITX2, PLAC8, PODXL, POSTN, POU5F1, PRAMEF17, PRAMEF20, PRDM1, PRDM14, PSG1, RSPO3, SALL4, SDC1, SFRP1, SNAI2, SOX10, SOX11, SOX15, SOX17, SOX2, SUSD2, TBX3, TBXT, TCF4, TEAD3, TEAD4, TFAP2A, TFAP2C, TFCP2L1, THY1, TIMP1, TP63, TPM1, USP44, UTF1, VIM, WLS, WNT3, WNT3A, WNT6, WNT7A, ZFP42, ZFP57, ZIC2, ZIC3, ZIC5, ZNF296
